Paper: PMC12260086
Source: Rummagene, which extracts columns of genes from supplementary tables. Genes are given as human symbols even where the study used another organism, and not in the table's order.

Column: 41598_2025_Article_10189.nxml-Table_1-Formulation_code
Genes (9): CLSTN2, CA6, CA1, CA2, CA5A, CA3, CA7, MYOZ3, CA4
